Paper: PMC12294046
Gene lists read by software from the paper's tables and supplementary files (Rummagene). Names were converted to human gene symbols, whatever the organism studied; row order is not kept.

Column: cancers-17-02367.nxml-Table_1-TRIM
Genes (19): PML, TRIM13, TRIM2, TRIM21, TRIM24, TRIM26, TRIM27, TRIM28, TRIM33, TRIM37, TRIM44, TRIM46, TRIM47, TRIM58, TRIM59, TRIM63, TRIM65, TRIM7, TRIM8

Column: cancers-17-02367.nxml-Table_2-TRIM
Genes (13): PML, TRIM21, TRIM24, TRIM25, TRIM26, TRIM29, TRIM31, TRIM38, TRIM59, TRIM65, TRIM66, TRIM71, TRIM9

Column: cancers-17-02367.nxml-Table_3-TRIM
Genes (16): PML, TRIM11, TRIM16, TRIM24, TRIM25, TRIM28, TRIM29, TRIM32, TRIM33, TRIM36, TRIM44, TRIM47, TRIM59, TRIM63, TRIM66, TRIM68
